Paper: PMC3623742
Gene lists read by software from the paper's tables and supplementary files (Rummagene). Names were converted to human gene symbols, whatever the organism studied; row order is not kept.

Column: 1479-5876-11-85.nxml--Unnamed_1
Caption: There is no one “correct” way for developing common vocabulary [2**1**]  List of selected SNPsLocusHTR2APRDM1CIITAPLCL2C2FCGR2ACD40NID2OLIG3,TNFAIP3HLA-DPB2IL2RABLKC5orf30TRAF6C4orf8CEACAM1CDK6CLEC4A;POU5F1P3IRF5IRF5;TNPO3TRAF1/C5C5CD2,CD58CTLA4RELTAGAPC21orf74CD244ANKRD55SPRED2AFF3KIF5ACCL21GLP-1;FDX1L;ICAM5CD28CEACAM8GALNTL2PTPN22CCL21;C9orf144BPADI4MMEL1NHLH2RPA3CCR6IL2RBIL2,IL21PTPN2HLA-DRASTAT4MAP2K4PTPRCDKFZp667F0711/PRKCQMICAHLA-DQ
Genes (42): CEACAM1, FCGR2A, CCL21, IL2RA, TAGAP, NHLH2, MMEL1, SPRED2, ANKRD55, CEACAM8, TRAF6, PTPRC, CTLA4, STAT4, PTPN2, PADI4, CD244, REL, FAM193A, GALNT15, NID2, C5, AFF3, CD28, PTPN22, HLA-DRA, CDK6, CCR6, PRDM1, HTR2A, KIF5A, CD40, BLK, C2, MICA, MACIR, RPA3, MAP2K4, IRF5, CIITA, PLCL2, IL2RB
